Paper: PMC9237548
Source: Rummagene, which extracts columns of genes from supplementary tables. Genes are given as human symbols even where the study used another organism, and not in the table's order.

Column: Table_8.DOCX-0-Gene_symbol
Caption: Click here for additional data file
Genes (127): GAD1, BCAT1, PDE1C, RGN, ENTPD1, SPTLC3, ENTPD3, CHPT1, ACOX3, AK7, DGKI, PDE4D, GUCY1A2, GPAM, COQ2, ENO2, HMGCR, ENPP2, SLC2A5, GAD2, CMPK2, DPYS, FBP1, HMOX1, ADCY7, PCK1, PFKM, LINS1, ALAS2, GLUL, PAPSS2, H6PD, FDPS, POLR2F, DEGS1, HMGCS2, ELOVL2, GDA, NEU2, DGKD, ACAT2, DGKG, LCT, HDC, PDE1A, CA6, UROS, FLAD1, PDE6G, NSDHL, SGPL1, PDE3A, NEU3, UGT1A1, NT5DC4, VKORC1L1, TXNRD1, NME4, ADCY2, CACNA1D, GLDC, G6PC2, IDNK, FADS2, PDE10A, ATP1B1, PDE4B, PGP, PIK3R1, MSMO1, GUCY2C, AGPAT2, HMGCS1, AK6, PRKCB, GAL3ST1, CA8, DEGS2, PDE1B, GPAT3, DHCR24, SLC37A4, ODC1, SLC2A2, ALDOB, CA2, LPCAT2, DHCR7, AMPD1, ADCY3, NOS2, SLC5A1, PDE7B, PLPP3, PIK3CB, UGCG, CPS1, ENTPD8, CYP51A1, NUDT5, SQLE, HSD17B12, FDFT1, GADL1, ADCY8, ADH1C, PAH, ADH6, MAT1A, PDE5A, PIK3CD, ENPP6, CERS3, PRPS2, LPIN1, PLA2G4F, PDE9A, BLVRA, NT5C1A, LDHA, TRIT1, AK4, NUDT2, SC5D, PAFAH2, HAO1, PLA2G7

Column: Table_9.DOCX-0-Gene
Caption: Click here for additional data file
Genes (8): CCL4, TNFRSF21, TNFRSF8, PCK1, SOCS3, EGR1, SOCS1, BCL2L1

Column: Table_6.DOCX-0-Gene_symbol
Caption: Click here for additional data file
Genes (101): CAV1, SLC16A2, ADCY3, MYLK, SMURF1, NR4A1, IRS1, ITGA8, ARHGEF4, NOTCH1, CHRM5, BCL2, GRK7, CD80, FOXO1, PIK3CB, THBS1, LAMA1, JUN, CAV2, IL12B, IQSEC3, TGFB2, CCNE1, CALR3, PIK3R5, IL6R, DIO1, SH3GL2, WNT4, CCNB3, MYC, NFKB1, ITGA7, GADD45B, MAPK10, BCL2L1, DAB2, ITGB3, VEGFC, IRF7, CDKN2B, DIO2, CREB5, ESR1, MYLK3, TRAF6, ARPC5L, BMP2, TLR5, CDC20, ASAP1, PLCD1, CXCL8, RELN, FOS, NFKBIA, FGFR3, PDGFA, FOXO3, PLCB2, SLCO1C1, PTGS2, MAP3K8, VEGFD, FGFR2, FADD, TICAM1, ATP1B1, PIK3AP1, PLCE1, COL6A2, SPP1, CREB3L1, PIK3R1, BAIAP2, CD40, PDGFB, GADD45G, PRKCB, TRAF3, COL6A3, ITGB8, ABHD4, CXCR4, TLR3, CDKN1A, G6PC1, EGFR, EIF4E2, BMP4, ITGB5, LAMB3, PCK1, PTTG2, HSPA8, FASLG, PIP5K1B, RXRG, ITGB7, ITGA9

Column: Table_7.DOCX-0-Source_of_DEGs
Caption: Click here for additional data file
Genes (40): NFKBIA, IL22RA1, MYC, PIM1, IKBKE, BCL2L1, CNTFR, LIFR, TBK1, PIK3CB, JUN, SOCS6, TLR5, IL12B, PIK3CD, CXCL8, TRAF3, BCL2, SOCS2, IL13RA1, NFKB1, CDKN1A, SOCS1, SOCS3, IRF7, MAPK10, TICAM1, IL17D, MAP3K8, IL21R, MAPK12, IL20RA, IL6R, AOX1, IL15, CISH, PIK3R1, IL22RA2, FOS, IL13RA2
